Paper: PMC5986526
Source: Rummagene, which extracts columns of genes from supplementary tables. Genes are given as human symbols even where the study used another organism, and not in the table's order.

Column: nutrients-10-00647.nxml--Name
Caption: manufacturer’s instructions. The β-Actin was used as a reference. Primers used are listed in **Table 1**  Primers used for RT-PCR analysisSTAT1STAT3CHOPJAK2FASc-FosNOS2PTGS2β-Actin
Genes (7): DDIT3, FAS, JAK2, NOS2, PTGS2, STAT1, STAT3
